Paper: PMC11203578
Source: Rummagene, which extracts columns of genes from supplementary tables. Genes are given as human symbols even where the study used another organism, and not in the table's order.

Column: ijms-25-06658.nxml-Table_2-Peroxiporin
Genes (8): AQP9, AQP3, AQP6, AQP5, AQP4, AQP8, AQP7, AQP1
